Gene lists read by software from the paper's tables and supplementary files (Rummagene). Names were converted to human gene symbols, whatever the organism studied; row order is not kept.

Genes (322): RAP2A ACTL7B PAXIP1 GRM7 RAP2B CBLN1 NR2F2 ARHGAP19 DNM2 FOXC1 ADAMTS9 LSAMP BLM SP2 RNF144B HNRNPC ROBO1 ZBTB7B MOGAT1 CCR7 BARX2 SPECC1 TBX4 GRID2 RNF207 TLE3 NRIP3 CIC MAF1 SETD4 GABRG3 NEUROD6 ID4 IL15 NALCN GDF6 PTF1A TRIM14 PGR KLF6 PTPRT PTBP1 GAB1 HSD17B3 ADAMTS16 LINGO2 TESK2 MAB21L1 FNDC1 RRAGC PAX1 ARHGEF28 CXCR4 CD83 MC2R FRYL KLF4 ITGA8 RPS6KA5 KIT PFKP PRKDC KCNC4 IRX1 SLC34A2 RUNX2 PPP1R13L SOX18 MAB21L2 GFRA2 KCTD12 DGKH SNTB1 FGF12 HTR5A FAT1 BRIP1 ZBTB20 SALL3 MGMT EDN3 IRX2 DLGAP1 TIGD2 HES1 FANCC FLRT2 PRSS36 BZW1 TMEM26 HEY2 ATP6V1C2 GSX1 DACT2 ROR2 KCNH5 HSD17B12 SATB2 NAPRT AVPR1A HELT SLC5A8 STMN2 PTPRM FAT4 INPP4B ZFYVE28 TCF7L2 CLSTN2 KCNAB2 TNFRSF11B SP110 NRARP PLCH1 TRIM52 NR5A1 NPHP4 KCNN2 SALL1 ATOH8 KIRREL3 PCDH10 DOK5 DOLPP1 OPCML DTNB PDZRN3 EPHA7 DPYSL3 IRX5 DUSP6 ST3GAL1 ETV5 GJD2 EDNRA NCALD ITPRID2 SEL1L MCM10 TGFBR3 MRPL13 PRMT1 MARCO FGF9 KCNIP4 SSBP3 BUD13 JUN BCAS3 CDCA7L DEK RGMA SP140 GALNT17 PHACTR2 GET3 CABLES1 MBOAT1 SCNN1B MEOX2 GAS2L3 KLF5 PLXNA2 SMPDL3A TMEM108 SHROOM1 TOMM40 EYA2 GALR1 PNMA8B EGLN3 LONRF2 IGFBP4 CAMK1G C1QL2 TBX2 TCF4 ADCYAP1R1 ADCY8 THSD7B FBN1 RTN1 IRX6 SOX4 SLC4A11 LRCH1 TMTC4 NR5A2 SP6 PAX9 DAB1 ADORA2B CYYR1 TIGD5 BMAL1 EFNB2 DLG1 RUNX3 FADS6 DUT CREB3L1 ADGRL1 MDGA1 MDGA2 RDH10 SMARCA2 CEP152 PVALB FOXQ1 EYA1 LOXL2 GRIA2 L3MBTL4 ATP8A2 ZNRF2 GPR108 SRF TENM4 LRRC8D STIL POU3F1 CNNM1 TOP2A SSTR2 CDC50B ARID4A WRNIP1 IGSF11 SLIT2 PALM2AKAP2 FZD7 ARRDC4 RUNX1 COL14A1 ADAMTS20 YES1 MTMR4 DGKG DCLK2 UACA SLC24A2 TPM1 KCNH8 GCNT1 GIT2 KCNMA1 GPR26 NPAS3 AP3S1 TNRC6B DBX2 IL7 PLCE1 KREMEN1 MYF6 MCM5 NHSL1 EDNRB MXD4 SELENOW PPP2R2B PAIP2B SOX2 MED18 CDH11 ASGR2 SIX2 TMEM45A PSMG1 RCL1 PTX3 PPM1B DISC1 RMND5A P2RY1 MYO10 SOX21 PDE4D GRAMD2B PIP5K1C CDH8 FRMD6 MMP28 CDIPT IFT140 ATOH1 EIF2AK3 FOXN2 MICAL3 RRM2 PDIA4 PIK3R3 G3BP1 CYP24A1 SFRP1 CD200 ITPKB HS3ST3A1 PAK3 KDR SOBP TNFRSF1B DSE FUT8 IRX3 PDX1 TANC1 FZD2 GPC6 E2F3 FOXB1 DHCR7 MITF DPP6 ADAMTS15 ME3 SEMA5A FLI1 MYC GRIN2B USP1 ACADL
Column: 41467_2018_6469_MOESM9_ESM.xlsx-Sheet1-common_gene
Caption: many developmental processes. Sox9 target molecules differ between organs, indicating an organ-specific function of Sox9**3**  Supplementary Data 3

Genes (874): SLC39A11 SCNN1G TCHHL1 CUL2 OSR1 IL33 HNRNPUL1 CYB5D1 CENPN CTDSP1 RGMB CCNK SNTG2 SSBP2 TGIF1 PDK1 PTBP2 PDGFC TM4SF1 NOP53 RRP15 FDXR ANP32B SRPK2 ILDR1 RFK SH3RF3 MICU2 TUSC2 SUCNR1 SENP7 POLR2F MED25 KIF21B INTU HABP2 FXR2 ZDHHC20 REV1 BTLA SFTPB BCL6 TM2D1 PAFAH1B3 AUTS2 FBP1 TMEM167A PRKCE TMEM129 RPL19 SOX11 ATOX1 RPL22 SOWAHB CKAP4 BCKDHB FRMD4A MID1 MPST MFAP3 ASXL2 CSNK1G3 SELENOK CHRDL1 PGK2 LDLRAD2 GPC5 GAP43 TMC2 DDX11 TMPO IL4I1 MBTD1 GJA8 SLC15A2 MARK1 CNTNAP4 SAMD12 PTPRC PPP4R2 ATIC MCC PHACTR4 KPNA4 RNASEK CDK19 BAHCC1 IRS1 PRKACB NR1H3 AURKC CAMSAP2 CDK5RAP2 FBXL18 IFT57 DBP RANBP2 MRPL46 DMC1 ZBTB14 KRT80 KLF12 SCML4 SNX8 ANXA2 LMO7 CCDC28A CTNND2 CMPK1 CD82 TMEM161B TMEM9B PTPN3 GGA1 THRSP GNB2 ZNF148 PLOD2 APOC2 MBNL2 KLHL22 BTBD3 CLPTM1 MRPL39 RNF133 MAGI1 NCAPH RPN2 RPS23 NAP1L5 KCNIP2 KRT20 ST3GAL5 BCL11A TCP11L2 STK32A KRT39 FNDC3B ARL1 APLP2 TMEM18 BCL2L12 MAT2B ARPC4 UPP2 CYP7A1 PPM1H ZC3H7A RNF44 RASSF8 SNRPE LCORL PPARGC1A PAPSS1 GUCA2A THBS2 CACNB1 ATP1B2 KANK4 BRD3 PKIA SOX13 PRSS23 GMDS TSNAX USP48 MED13L RPGRIP1 ANKRD54 IARS2 DEDD2 PCDH18 TAF1B VSTM2B SHOX2 PXN WDR27 ACVR1B WWC1 TMCO5A MCM4 UTP15 NOXA1 ADGRG7 SNCA RAD51C ZNHIT3 PHC3 TIGD4 UBE2W ZNRF3 RPIA FOXP1 NECTIN2 WASF2 BZW2 CYTH3 ATG10 ARHGEF10 ANKRD50 DNAJC19 EFR3A PLEKHA8 COL8A1 CXADR NR6A1 POSTN TGM2 RNF5 H1-1 HEATR3 GIPC1 MYOM1 ITGB8 ST3GAL4 EIF4ENIF1 UQCRH MAP3K13 RHOG KCNJ16 HIVEP1 IFT27 ADO ERF DNAJC5B TAMALIN SLC39A10 STEAP1 CCDC34 TANK SATB1 USP21 ETV6 ARMCX2 CHD6 LRTM1 DYNLT1 CGNL1 XKR9 TP53 NOP56 RXRA ASAH1 PKN2 LMO4 PLSCR4 ATRN LYPLAL1 MSI2 PUS7 MAP3K7 L3MBTL3 SPATA19 GJA5 SUMO1 SDCBP BDH1 ANXA1 AKAP1 TCEA2 CADPS2 ARHGAP32 NDFIP2 UBE3D PLA2G1B EMCN PPT2 EZH2 ITGA6 MYT1L STAU2 AFDN JARID2 ADCY5 HEBP2 PARP11 HAS2 RAP1GAP ADARB2 PKNOX1 NKD2 CALM3 ZFAT PPM1L ASPH NUP58 TTLL2 IBTK CHORDC1 MYO1B ACP6 CPSF2 EEA1 PDIA6 RPS13 CCT3 YWHAQ GRIA3 INTS2 TUBGCP3 MSRB2 CENPE ARID5B SLC2A2 PLD1 POLR1A LRRTM3 BTBD9 ATG3 DHRS3 AQR NEDD1 FKBP14 CWC27 DNAJB1 NEUROD1 PNKP CPN2 EIPR1 SLC35B1 GPR68 DAXX SMC3 DNAH5 RDM1 CAND2 CPSF6 SFI1 SUCLG2 MEIS1 PICK1 HEXIM1 PELI2 ARID1A SP8 TMC3 AARD EGLN1 ACOT11 LSG1 CHMP7 SPDL1 SOSTDC1 AIMP1 ENTPD4 RASL11B DPH6 SLC35B3 GPR151 MON1B AKAP10 SMARCA5 ALDH1A1 RPS6KA1 GBP5 NPHP3 FUCA2 KIAA1217 SOX9 RHOBTB1 USP42 KCTD14 ATP2B1 RBM15 B4GALT3 AZI2 TMEM106A CCDC50 PTPRE UBA1 TIMELESS BFSP2 DEPDC1B HORMAD2 TJP3 ERC1 ALDH4A1 UTP18 KCNJ1 TMEM181 FHL2 TBC1D23 STIM1 ARNT2 PPP2CA FURIN FBXL14 SAMD5 GHRH IPO7 EPS8 SLC10A2 RSL1D1 SHISA2 ARHGAP15 WDSUB1 H2AC13 PTOV1 PRRT1 EIF3B PISD SCN3A ATF7IP FZR1 MASP2 DUSP5 NUDT6 SPATA3 SPATA16 ROS1 IL12B DSTYK PIAS2 ARMC3 IMPG2 ESD HYAL2 STARD4 LRRC41 CDC37L1 DDX54 RAB3C PAN2 ADGRL2 ACVR1C ZDHHC21 RBM26 ARL8B SLC22A16 DDX39A TRIM33 EED FRAT2 BBOX1 SNX19 GALT DNM3 MCF2L FRMD4B TMPRSS15 GPR141 CASKIN1 FAT3 ZEB2 DOHH SLC25A21 PRKCI ACSL1 JAG1 PFDN4 SLBP WASF1 GPHB5 FANCL AKT1S1 SOWAHA ACTL6B SAT2 TRMT5 TSPYL1 ARHGAP11A TRAPPC3 RRM2B PRR11 FARSB UCK2 TMEM53 DHTKD1 GBE1 PDE7A ETS1 ASCC2 EAF2 SLITRK1 TOX3 NOC3L CERS4 AGPAT1 TRIP10 ARHGAP5 SLC2A10 CALCOCO2 SLC19A3 USP25 KRT23 ARHGAP28 NOL10 DAPL1 MYL1 GFPT2 BRDT DKK2 HMOX2 TSPAN18 CLEC2D EHHADH AHDC1 ZFAND3 LRPPRC TST CSHL1 PRPF6 LENEP PSMD1 UPF2 RAB12 SREK1IP1 ERI2 TM2D3 GATA6 RWDD3 CAPN1 BCL2L14 PDLIM5 TRIM42 KCNJ2 ZMAT4 PSMA3 LRRC8C MLLT3 TOMM20 SUPV3L1 AGFG1 RAD51AP1 ATP11A SHARPIN PKHD1L1 EBAG9 RBMS1 ACVRL1 NCK2 ASCL3 DAP NFIA ISCU TRPV2 ATG12 FOXA2 OCA2 BUB3 S100A11 ENC1 TXNDC11 SDC2 LMCD1 EWSR1 DCT EIF3L CLRN3 FUS KLF11 UBE4A COPS5 PRDM10 DNMT3A MBNL1 ADCY7 CD5 KATNAL2 MPDZ ZNF638 DNAH11 SPRY1 ITPRID1 SEZ6L2 PTCD2 REEP1 NMNAT3 OCIAD1 GRHL1 UCHL3 QTMAN GMNN BMPR1B LAMA2 RBMS3 RASSF7 TEX14 MEIS2 RHBDD3 CTSO ACVR2A ARHGAP18 ELOVL2 TENM2 CCT5 TNFRSF10B SPRY2 TMSB10 BARD1 UROS RPS29 CDC25C GABPA CRTC3 SEC22A PICALM SIAH1 CNOT6 PLG MRPS11 CENPU TPBG SRSF6 SLAIN1 TBC1D17 CDKAL1 MADD TRIML1 TMX1 TMEM154 POLR1F ARHGAP21 PPHLN1 TAF15 NCOA7 ATXN3 SMARCAD1 PDSS2 APPL2 SYVN1 MGAT5 FANCI SOX6 CAPG MED30 EIF4E3 MALT1 ALLC RBBP8 CEP78 POLR1G LTBP1 TTC27 CHD2 UGT1A1 MORF4L1 PEX26 ASGR1 PSMD12 NAA38 DNAJC14 PTK7 PEX2 VEPH1 ADAMTS4 MCTP2 APP PLEKHA7 TMEM40 RBPJ ACBD4 LPIN2 SP4 GUCA2B STAT4 ZBTB22 PRDM2 CADM1 MTMR2 PRICKLE1 PEG3 RLBP1 AKAP6 ITGBL1 SPIN1 DHX36 DHX15 PRR19 BHLHE40 VIL1 CD180 CTBP2 SOCS2 NHLRC3 POLR3K MIP NRIP1 FRG1 H3C10 DLG2 BTG1 NXF2 ALS2 ARF6 EDAR TARDBP FOXP4 ANKRD13A COPS3 MBOAT2 SUCLG1 PSEN2 ZMYND8 DCUN1D3 RRM1 MED15 PHLDA1 FAH LARP6 NUAK1 SREK1 ANO4 NR3C2 DLGAP2 ADRA1B ATXN7L1 REEP3 ELMO1 ZNF280D CSPP1 THAP1 CLN8 UBE2E3 NECTIN3 CCNH GPR85 SIGMAR1 FNDC3A ETS2 MAP2K6 NLGN1 A1BG TADA3 NANS LPP PKNOX2 SHANK2 PKN1 OLFML2A PSAT1 SLC11A1 ANKRD16 SLC9A1 TTC29 RHOJ BCCIP TTC17 MRPS27 NPC1 DPM2 AFG2A CTNND1 USP38 SERPINI2 SPTLC1 PKP4 AASS PPOX YIPF2 QTRT1 AXL RNF103 MTMR3 RBBP5 ANKRD42 SLC35G1 KDM3A NR4A1 C3 PPP1R3A CCND2 GALNT10 ALOX12 DPPA4 FLCN SNX4 NRBF2 PTCD3 NFIL3 STX4 INSC DEPTOR VTI1A HPS1 SLC30A8 NT5C1B GRIPAP1 FBXO11 ANO6 OMA1 RIN2 LIF PIGC TGFBR2 RTKN2 MAP3K4 PDE11A SASH1 NMRAL1 ETAA1 ACTC1 SNRPA1 HACD2 ANKMY2 WRAP53 KLC4 CCDC90B COMMD6 ITGA2B SCFD2 AK3 SYF2 ATP2C1 CNPY4 PIK3R4 CPEB2 KRR1 ADAMTS7 CDKL3 STRAP TMEM45B TCF12 GPR180 TRIP13 ICE2 TACR3 SART3 COX10 H3C1 PITPNC1 PPM1D POU2F2 IL23A TBL1XR1 PPP1R12A LGALS2 NFIB NOL11 TNS4 RBM10 CDC7 CREM TGFB2 KDM3B ABCA7 MMP21 BCAS1 MTBP RRP12 RBMY1A1 SMARCA4 NEDD9 CLIC5 LRRC30 RBL1 VPS26A ACVR1 GRHL2 INHBA RPE NCAM2 MAT2A VPS37C TLN2 GPHN PTPRQ USP29 RANBP6 FRAT1 EEF1D GEMIN7 DCBLD1 PDCD10 PHF21A ANXA13 SNRNP200 LRRC9 MDM2 BCAS2 OXGR1 CNN2 STARD13 CBY1
Column: 41467_2018_6469_MOESM9_ESM.xlsx-Sheet1-Neighbor_genes_only_obtained_in_Sox9_ChIP-seq_study_in_salivary_glands_Dr_Tanaka_study
Caption: many developmental processes. Sox9 target molecules differ between organs, indicating an organ-specific function of Sox9**3**  Supplementary Data 3

Paper: PMC6181987
